Source: Rummagene, which extracts columns of genes from supplementary tables. Genes are given as human symbols even where the study used another organism, and not in the table's order.

Genes (7): B3GALNT1, A4GALT, HPRT1, B4GALT6, B4GALNT1, B3GALT4, B4GALT5
Column: 18_2025_5759_MOESM1_ESM.docx-1-Target

Paper: PMC12204976
